Paper: PMC7041704 (part 2 of 2)
Gene lists read by software from the paper's tables and supplementary files (Rummagene). Names were converted to human gene symbols, whatever the organism studied; row order is not kept.

Column: JEM_20180649_TableS1.xlsx-shared_LPS_downregulated_genes-Unnamed_7
Caption: in WT Mφs, and these remained unchanged in IL-10RB−/− Mφs (Fig. 4 B and **Table S3**)  Click here for additional data file
Genes (930): ABCA7, ABCC5, ABCC6, ABHD10, ABHD12, ABHD15, ABHD2, ABHD8, ABI3, ABI3BP, ACACB, ACADS, ACBD4, ACCS, ACER2, ACP3, ACSF2, ACSS1, ACSS3, ACTMAP, ADAMTS10, ADAMTS15, ADAMTS17, ADAP2, ADCY4, ADCY7, ADGB, ADGRD1, ADGRG5, ADHFE1, ADORA3, ADRB2, AGAP2, AIFM3, AKNA, ALAD, ALDH3A2, ALDH3B1, ALOX5, ALX4, AMACR, AMDHD1, AMDHD2, AMT, AMY2B, ANKAR, ANKH, ANKRD23, ANKRD34A, ANKRD35, ANKRD44, ANKRD9, ANKS1A, ANXA2R, AP1B1, AP2A2, APBA1, APBB1IP, APCDD1, APOBEC3C, APOBEC3D, APPL2, ARHGAP15, ARHGAP18, ARHGAP19, ARHGAP26, ARHGAP4, ARHGAP45, ARHGAP6, ARHGAP9, ARHGEF37, ARHGEF6, ARL4C, ARMC2, ARPIN, ARRB1, ASB13, ASCL4, ASPNAT, ASPRV1, ASRGL1, ATG16L2, ATG4C, ATM, ATOH8, ATOSA, ATP6V0D2, ATP7A, ATP8A1, ATP8B3, AVPI1, AVPR2, B4GAT1, BAIAP2, BCAS3, BCL2L11, BDH1, BLNK, BLVRB, BMF, BMP2K, BMP4, BOLA1, BRI3BP, BSCL2, BTBD8, C12orf76, C14orf93, C15orf62, C16orf54, C16orf86, C16orf89, C16orf96, C19orf38, C19orf84, C1orf56, C20orf96, C2CD5, C5, C5AR2, CABLES1, CACFD1, CACNB4, CALCOCO1, CALCR, CALHM2, CAMK1, CAND2, CAPS, CARD9, CARF, CASP10, CASS4, CASTOR1, CAT, CBX4, CBX7, CBX8, CCDC121, CCDC134, CCDC152, CCDC170, CCDC28A, CCDC88B, CCN5, CCNB3, CCNG2, CCR3, CCS, CCSAP, CD101, CD163L1, CD180, CD1D, CD200R1, CD244, CD248, CD300A, CD300LF, CD302, CD33, CD36, CD7, CD84, CDH26, CDKN1C, CDKN2C, CEACAM21, CEACAM4, CEBPA, CEBPE, CELF2, CENPP, CEP162, CEP68, CERS4, CFAP44, CHKA, CHN2, CHST13, CIITA, CIROZ, CITED2, CKLF, CLEC2B, CLEC3B, CLMN, CLTCL1, CMTM1, CMTM7, CNNM2, CNNM3, CNRIP1, COL23A1, COLEC12, COLGALT2, COQ8A, CORO1A, CPEB1, CPNE8, CRACDL, CRACR2B, CREB3L4, CRHBP, CRYL1, CSF1R, CSRNP3, CTDSP2, CTSC, CTTNBP2, CX3CR1, CXCR2, CXXC4, CYB5R5, CYP4V2, CYSLTR1, DAB2, DBP, DCHS1, DDB2, DDIT4L, DDN, DEF6, DENND11, DENND1C, DENND2A, DEPTOR, DGLUCY, DHRS3, DIP2A, DISC1, DISP1, DLEC1, DNAAF11, DNASE2, DOCK11, DOCK2, DOK2, DPEP2, DRAM2, DRC10, DRC7, DTNB, DTWD2, DYRK4, ECH1, EDA, EEPD1, EFCAB12, EFCAB7, EHHADH, EHMT2, ELMO1, ENG, ENTPD1, EPHB3, EPOR, EPS8, ETV1, EYA2, F13A1, F2RL3, FAAP24, FAM117B, FAM13A, FAM13C, FAM174B, FAM177B, FAM20A, FAM217B, FAM53B, FAM78A, FAXDC2, FBXO16, FBXO24, FCGR1A, FCRLB, FES, FFAR4, FGD3, FGD5, FGFBP3, FGL1, FHAD1, FIG4, FIRRM, FLI1, FMO4, FMO5, FN3K, FOXL2, FOXL2NB, FOXO4, FOXRED2, FRAT1, FRAT2, FRMD4B, FRRS1, FSTL4, FUT6, FUZ, FYB1, FZD2, G6PC1, GAB1, GAB3, GAL3ST4, GALM, GALNT15, GALT, GASK1A, GCHFR, GCNT1, GCSAM, GDF5, GDPD1, GDPD3, GFRA2, GGA2, GHDC, GIMAP1, GIMAP2, GIMAP4, GIMAP6, GIMAP7, GLCCI1, GLUL, GNG7, GNGT2, GNPDA1, GPBAR1, GPER1, GPR150, GPR155, GPR162, GPR171, GPR20, GPR34, GRAMD4, GRAP, GREB1, GRIN3A, GRK2, GSDMA, H1-0, HACD4, HADH, HAL, HAND2, HAUS4, HDAC5, HDDC3, HENMT1, HFE, HGF, HHEX, HLA-DMB, HMOX1, HOXB4, HOXB6, HOXB7, HPGDS, HRH2, HS3ST1, HSBP1L1, HSD17B11, HSDL2, HSF4, HSPBAP1, HVCN1, ICA1, IDH1, IER5L, IFFO1, IFT172, IGF1, IGFLR1, IGSF21, IL16, IL17RC, IL21R, IMPA2, INHBB, INKA1, INKA2, INMT, INPP4A, INPP5D, INSR, IQCC, IQCE, IQSEC1, IRAG1, IRAG2, IRX3, ITGA4, ITGA9, ITGAM, ITPKB, ITPRIPL1, ITSN1, JAML, KANK2, KATNAL2, KBTBD3, KBTBD7, KCNAB1, KCNAB2, KCNIP2, KCNJ5, KCNMB4, KCNN1, KCNQ1, KCTD12, KHK, KIAA0513, KIF26A, KIZ, KL, KLF1, KLHDC8B, KLHL24, KLHL6, KLRC4, KLRC4-KLRK1, KLRG1, KLRK1, KMT5C, L3MBTL1, LBHD1, LDLRAD4, LGALS12, LGI2, LGR4, LIAS, LILRB5, LINGO3, LIPT1, LMNTD2, LMO2, LMO3, LMOD1, LMTK1, LMTK3, LOXL3, LPAR5, LPAR6, LRFN1, LRP5, LRRC28, LRRC39, LRRC4, LRRC45, LY6G5C, LYL1, LYRM9, M1AP, MAB21L1, MAF, MAML3, MAMSTR, MAN1C1, MAP3K1, MAP3K12, MAPK3, MAPRE2, MAST3, MBNL3, MBOAT1, MBP, MEF2C, MERTK, METTL27, MFNG, MGAT4A, MGME1, MIDEAS, MIF4GD, MINDY1, MIS18BP1, MKS1, MMRN2, MNS1, MPP1, MPPE1, MPPED2, MRC1, MRGPRF, MRNIP, MRO, MROH6, MROH8, MS4A4A, MS4A4E, MS4A6A, MSH5, MST1, MTHFR, MTUS1, MVB12B, MXI1, MYCL, MYH7B, MYO15A, MYO18A, MYO1A, MYO1F, MYO7A, MYOM1, NAIP, NAPRT, NAPSA, NATD1, NBPF1, NCF4, NCKAP1L, NDRG2, NDRG3, NEB, NECAB2, NEIL1, NFAM1, NFATC2, NFIA, NHLRC3, NHLRC4, NHS, NICN1, NINJ2, NIPSNAP3B, NISCH, NLRP1, NLRP6, NLRX1, NMRK1, NOD1, NOS1AP, NOTCH1, NOXA1, NPL, NR1D1, NR2F2, NR3C2, NRN1, NRROS, NUDT16, NUDT6, OCEL1, OLFML2B, OPRL1, ORAI3, OSBPL7, OSGEPL1, OSR2, OTULINL, OXER1, P2RX1, P2RY12, P2RY13, P2RY8, PADI2, PAIP2B, PALD1, PAN2, PANK1, PAQR4, PAQR7, PARD6A, PARVG, PASK, PAX3, PBX1, PCDH12, PCDH18, PCED1B, PCSK4, PCSK9, PDCD4, PDE2A, PDE6B, PDGFRB, PDIK1L, PDK2, PDK3, PDK4, PEAK3, PECAM1, PECR, PELI2, PER3, PEX11A, PEX11G, PFKFB2, PGBD5, PGPEP1, PHF7, PIK3C2B, PIK3IP1, PIPOX, PITPNC1, PKD1L3, PKDCC, PLA2G15, PLB1, PLCB2, PLCD1, PLCXD1, PLEKHA6, PLEKHG5, PLEKHH3, PLXDC2, PLXNC1, PLXND1, PMFBP1, PMP22, PNMA8B, PNPLA7, POFUT3, PPARGC1B, PPM1L, PPM1M, PPOX, PPP1R12B, PPP1R3E, PRAM1, PRELID3A, PRICKLE1, PRIM1, PRKCA, PRKG2, PROCA1, PRRG4, PRRT1, PRSS36, PRX, PSIP1, PSTPIP1, PTCH1, PTCH2, PTGR3, PTGS1, PTPN18, PTPRCAP, PXMP4, PYCARD, PYGL, PYHIN1, RAB37, RAB3A, RAB3IL1, RAB42, RAD51AP1, RAP1GAP2, RAP2B, RASAL1, RASGEF1C, RASGRP2, RASGRP4, RCBTB2, RCN3, RCOR2, REEP1, REEP4, RENBP, REPS2, RGS10, RGS12, RGS14, RGS18, RGS19, RGS2, RGS8, RHOBTB1, RHOBTB2, RHPN1, RIMBP3, RIMS3, RMDN2, RNF112, RNF125, RNF135, RNF166, RNF208, ROR2, RPGRIP1, RPP25, RPS6KA5, RREB1, RTL5, RUNDC3A, RUNX1T1, RUNX3, RYR1, S100Z, S1PR1, SAMD11, SATB1, SCAMP5, SCARB1, SCIMP, SCN4B, SCRN2, SCRT2, SDS, SECTM1, SELENOP, SELPLG, SERPINF2, SESN1, SESN3, SETDB2, SFMBT2, SFXN2, SGMS1, SH2B2, SH2D3C, SH3BGR, SH3PXD2A, SH3TC1, SHE, SHMT1, SHPK, SHROOM1, SIDT1, SIDT2, SIGIRR, SIGLEC11, SIGLEC8, SIRPB2, SIRT3, SIT1, SKIDA1, SKOR1, SLA, SLA2, SLAMF6, SLC12A9, SLC15A2, SLC16A14, SLC16A5, SLC18B1, SLC23A2, SLC24A1, SLC24A4, SLC25A35, SLC26A8, SLC27A1, SLC28A1, SLC29A1, SLC29A3, SLC2A9, SLC36A1, SLC37A2, SLC37A4, SLC38A3, SLC38A4, SLC40A1, SLC43A1, SLC45A4, SLC46A1, SLC46A3, SLC48A1, SLC49A4, SLC4A11, SLC68A1, SLC6A12, SLC7A8, SLC9A9, SLCO2B1, SLFN13, SMARCA2, SMIM1, SMTNL2, SMYD4, SNAI3, SNX18, SNX21, SNX29, SORBS3, SORL1, SOWAHD, SOX12, SPAG8, SPATA25, SPATA7, SPIRE2, SPTLC3, SRGAP3, SSBP2, ST3GAL5, STAB1, STAC3, STAG3, STARD9, STK32B, STOM, STON2, STX10, STX1B, SUOX, SUSD3, SV2B, SYCP2, SYK, SYTL3, TAL1, TANGO2, TBC1D10C, TBC1D14, TBC1D4, TBX6, TCP11L2, TDRD10, TEF, TESC, TESK2, TET1, TFCP2L1, TGFBR2, TGFBR3L, THAP10, THAP8, THEM6, THRA, THYN1, TK2, TLR5, TLR7, TM6SF1, TMC6, TMC7, TMC8, TMEM100, TMEM107, TMEM119, TMEM121B, TMEM143, TMEM144, TMEM169, TMEM266, TMEM273, TMEM37, TMEM53, TMEM71, TMEM80, TMEM86A, TMEM91, TMEM94, TMT1A, TNFRSF11A, TNFRSF25, TNFSF12, TNFSF13, TOX2, TP53INP1, TPCN1, TPK1, TPST2, TRDN, TREML1, TRERF1, TRIL, TRIM45, TRIM50, TRIM63, TRIM73, TSC22D3, TSGA10, TSHZ1, TSSK6, TTC21A, TTC7A, TTYH2, TXK, TXNIP, TYSND1, UAP1L1, UNC5CL, UNC80, USP51, UTRN, VASH1, VMAC, VSIR, VWA5A, VWF, WAS, WDFY2, WDR91, WWP1, YPEL1, YPEL3, YPEL4, ZBED3, ZBTB14, ZBTB4, ZC3H12D, ZCCHC24, ZFHX3, ZFHX4, ZFP14, ZFP36L2, ZFY, ZIC1, ZKSCAN4, ZMAT1, ZMYM3, ZMYND12, ZNF10, ZNF214, ZNF30, ZNF345, ZNF362, ZNF385A, ZNF395, ZNF396, ZNF467, ZNF554, ZNF577, ZNF589, ZNF616, ZNF652, ZNF671, ZNF703, ZNF704, ZNF792, ZNF821, ZNF836, ZNF846, ZSCAN31

Column: JEM_20180649_TableS1.xlsx-IL-10_reponse_up_and_down-Unnamed_6
Caption: in WT Mφs, and these remained unchanged in IL-10RB−/− Mφs (Fig. 4 B and **Table S3**)  Click here for additional data file
Genes (24): ABCC3, CD300LB, CFP, CHI3L2, ENPP2, FPR1, FUCA1, GHRL, GM2A, GPR82, LPXN, LRG1, MARCHF2, MYO1G, NIBAN1, OLIG1, PCDH12, RAB7B, SEMA4A, SLC25A40, SOCS3, TIMD4, TMEM163, TSPAN7

Column: JEM_20180649_TableS1.xlsx-IL-10_reponse_up_and_down-Unnamed_7
Caption: in WT Mφs, and these remained unchanged in IL-10RB−/− Mφs (Fig. 4 B and **Table S3**)  Click here for additional data file
Genes (23): ABCC3, CD300LB, CFP, CHI3L2, ENPP2, FPR1, FUCA1, GHRL, GM2A, GPR82, LPXN, LRG1, MYO1G, NIBAN1, OLIG1, PCDH12, RAB7B, SEMA4A, SLC25A40, SOCS3, TIMD4, TMEM163, TSPAN7

Column: JEM_20180649_TableS1.xlsx-IL10_repressed_LPS_induced-Unnamed_6
Caption: in WT Mφs, and these remained unchanged in IL-10RB−/− Mφs (Fig. 4 B and **Table S3**)  Click here for additional data file
Genes (67): ACP3, ADGRE2, ADRB2, AFMID, ANKZF1, ANO7, APLN, ARG2, ASPNAT, ATG9B, BMF, CACNB4, CD36, CDKN1B, CEP85L, CHCHD7, CLDN7, CRYBB1, CTSC, DACT3, DDX41, ELOVL4, ENO2, ENPP2, FANCE, FCGR1A, FGF11, GPATCH11, GPR146, GYS1, HHEX, HMOX1, HSD11B1, IL21R, KCNC3, LYVE1, MAF, MAML3, MAP3K1, MARCHF1, MARCHF2, MBLAC2, MPI, MYO7A, PDXP, PFKFB4, PIK3R6, PITPNC1, PLB1, PPFIA4, PRSS53, PYGL, RIMKLA, SAMD1, SAP30, SH2B2, SLC16A7, SMPDL3A, SRA1, STC1, TESC, TLR7, TMEM163, TNFRSF10C, TRIM9, UAP1L1, ZNF395

Column: JEM_20180649_TableS1.xlsx-IL10_repressed_LPS_induced-Unnamed_7
Caption: in WT Mφs, and these remained unchanged in IL-10RB−/− Mφs (Fig. 4 B and **Table S3**)  Click here for additional data file
Genes (65): ACP3, ADGRE2, ADRB2, AFMID, ANKZF1, ANO7, APLN, ARG2, ASPNAT, ATG9B, BMF, CACNB4, CD36, CDKN1B, CEP85L, CHCHD7, CLDN7, CRYBB1, CTSC, DACT3, DDX41, ELOVL4, ENO2, ENPP2, FANCE, FCGR1A, FGF11, GPATCH11, GPR146, GYS1, HHEX, HMOX1, HSD11B1, IL21R, KCNC3, LYVE1, MAF, MAML3, MAP3K1, MBLAC2, MPI, MYO7A, PDXP, PFKFB4, PIK3R6, PITPNC1, PLB1, PPFIA4, PRSS53, PYGL, RIMKLA, SAMD1, SAP30, SH2B2, SLC16A7, SMPDL3A, SRA1, STC1, TESC, TLR7, TMEM163, TNFRSF10C, TRIM9, UAP1L1, ZNF395

Column: JEM_20180649_TableS1.xlsx-IL10_rescued_LPS_downregulated-Unnamed_6
Caption: in WT Mφs, and these remained unchanged in IL-10RB−/− Mφs (Fig. 4 B and **Table S3**)  Click here for additional data file
Genes (284): ABCA6, ABTB2, ACP5, ADAR, AIM2, ALCAM, ALDH2, ANTXR2, APOBEC3A, APOBEC3F, APOBEC3G, APOBR, APOL1, APOL2, APOL3, APOL6, ATF5, ATP10A, ATP6V0D2, ATP6V1H, B3GNT2, BAALC, BATF2, BCL2L14, BTC, C1QTNF1, CACNA1I, CAMK1G, CAPG, CASP10, CASP7, CCL1, CCL22, CCL5, CCL8, CCR7, CD1D, CD38, CD40, CD69, CD70, CD80, CEACAM1, CEP135, CFAP161, CFP, CGAS, CKB, CLDN1, CLEC4E, CMPK2, CMTR1, CNP, CPED1, CRACD, CRLF2, CSF1, CSF2, CTSK, CXCL10, CXCL11, CXCL6, CXCL9, CYB561A3, CYP19A1, CYRIA, CYTH1, DDX60, DDX60L, DENND1B, DGLUCY, DHX58, DNAJB6, DTX3L, DTX4, DUSP5, DYNLT1, EFNA1, EIF2AK2, ELF3, EPSTI1, ETV7, EXOC3L1, EXOC3L4, FAM111A, FPR3, FUCA1, GADD45G, GALNT3, GBP1, GBP4, GBP5, GJB2, GM2A, GMPR, GPD2, GPR68, GRIP2, GTPBP1, HDX, HELZ2, HERC5, HERC6, HES4, HESX1, HIC1, HLA-A, HLA-C, HLA-DQA2, HLA-F, HORMAD1, HPSE, HSH2D, HTR2B, IDO1, IDO2, IFI27, IFI35, IFI44, IFI44L, IFI6, IFIH1, IFIT1, IFIT2, IFIT3, IFIT5, IFITM1, IFNLR1, IGSF8, IL12B, IL15, IL15RA, IL23A, IL27, IL32, IL36G, IL4I1, IQGAP2, IRF1, IRF7, ISG15, ISG20, ITGB8, JAK2, LAMP3, LGALS9, LOC102723996, LPXN, LTA, LY6E, LYZ, MASTL, MED25, MLKL, MMP19, MOV10, MPEG1, MSANTD3, MSC, MT2A, MX1, MX2, NBN, NCEH1, NCF2, NCOA7, NECTIN2, NEURL3, NKX3-1, NLRC5, NMI, NR1H3, NT5C3A, NTN1, NUAK2, NUB1, NUPR1, OAS1, OAS2, OAS3, OASL, OGFR, OLR1, PABIR3, PARP10, PARP12, PARP14, PARP9, PATL2, PAX5, PDGFRL, PDZD2, PHACTR4, PITPNM3, PLA2G4A, PLA2G7, PML, PNPT1, PPM1K, PRDM1, PRKD2, PSAP, PSMB8, PSMB9, PSME2, RAB7B, RASGRP3, RBCK1, RBM43, RET, RHCG, RIGI, RIPK2, RNF213, RPS6KA5, RRAD, RSAD2, RTP4, RUBCN, SAMD4A, SAMD9, SAMD9L, SAMHD1, SASH1, SCARB2, SDS, SEMA4A, SEMA4D, SHFL, SIGLEC1, SLC16A6, SLC7A2, SLCO3A1, SLCO5A1, SLFN5, SMCHD1, SOCS2, SP100, SP110, SP140, SP140L, SSTR2, STAP1, STAT1, STAT2, STX17, SYN1, TAP1, TAP2, TCIM, TDRD7, TFEC, TLR3, TMEM123, TMEM140, TMEM150B, TMEM171, TMEM268, TMEM52B, TMPRSS13, TNFRSF9, TNFSF10, TNFSF13B, TOR1B, TRAFD1, TRIM14, TRIM21, TRIM22, TRIM25, TRIM5, TRIM56, TRIM69, UBA7, UBE2L6, UNC93B1, USP18, VSNL1, WARS1, XAF1, XRN1, ZC3HAV1, ZNF107, ZNFX1, ZP3

Column: JEM_20180649_TableS1.xlsx-IL10_rescued_LPS_downregulated-Unnamed_7
Caption: in WT Mφs, and these remained unchanged in IL-10RB−/− Mφs (Fig. 4 B and **Table S3**)  Click here for additional data file
Genes (284): ABCA6, ABTB2, ACP5, ADAR, AIM2, ALCAM, ALDH2, ANTXR2, APOBEC3A, APOBEC3F, APOBEC3G, APOBR, APOL1, APOL2, APOL3, APOL6, ATF5, ATP10A, ATP6V0D2, ATP6V1H, B3GNT2, BAALC, BATF2, BCL2L14, BTC, C1QTNF1, CACNA1I, CAMK1G, CAPG, CASP10, CASP7, CCL1, CCL22, CCL5, CCL8, CCR7, CD1D, CD38, CD40, CD69, CD70, CD80, CEACAM1, CEP135, CFAP161, CFP, CGAS, CKB, CLDN1, CLEC4E, CMPK2, CMTR1, CNP, CPED1, CRACD, CRLF2, CSF1, CSF2, CTSK, CXCL10, CXCL11, CXCL6, CXCL9, CYB561A3, CYP19A1, CYRIA, CYTH1, DDX60, DDX60L, DENND1B, DGLUCY, DHX58, DNAJB6, DTX3L, DTX4, DUSP5, DYNLT1, EFNA1, EIF2AK2, ELF3, EPSTI1, ETV7, EXOC3L1, EXOC3L4, FAM111A, FPR3, FUCA1, GADD45G, GALNT3, GBP1, GBP4, GBP5, GJB2, GM2A, GMPR, GPD2, GPR68, GRIP2, GTPBP1, HDX, HELZ2, HERC5, HERC6, HES4, HESX1, HIC1, HLA-A, HLA-C, HLA-DQA2, HLA-F, HORMAD1, HPSE, HSH2D, HTR2B, ICOSLG, IDO1, IDO2, IFI27, IFI35, IFI44, IFI44L, IFI6, IFIH1, IFIT1, IFIT2, IFIT3, IFIT5, IFITM1, IFNLR1, IGSF8, IL12B, IL15, IL15RA, IL23A, IL27, IL32, IL36G, IL4I1, IQGAP2, IRF1, IRF7, ISG15, ISG20, ITGB8, JAK2, LAMP3, LGALS9, LPXN, LTA, LY6E, LYZ, MASTL, MED25, MLKL, MMP19, MOV10, MPEG1, MSANTD3, MSC, MT2A, MX1, MX2, NBN, NCEH1, NCF2, NCOA7, NECTIN2, NEURL3, NKX3-1, NLRC5, NMI, NR1H3, NT5C3A, NTN1, NUAK2, NUB1, NUPR1, OAS1, OAS2, OAS3, OASL, OGFR, OLR1, PABIR3, PARP10, PARP12, PARP14, PARP9, PATL2, PAX5, PDGFRL, PDZD2, PHACTR4, PITPNM3, PLA2G4A, PLA2G7, PML, PNPT1, PPM1K, PRDM1, PRKD2, PSAP, PSMB8, PSMB9, PSME2, RAB7B, RASGRP3, RBCK1, RBM43, RET, RHCG, RIGI, RIPK2, RNF213, RPS6KA5, RRAD, RSAD2, RTP4, RUBCN, SAMD4A, SAMD9, SAMD9L, SAMHD1, SASH1, SCARB2, SDS, SEMA4A, SEMA4D, SHFL, SIGLEC1, SLC16A6, SLC7A2, SLCO3A1, SLCO5A1, SLFN5, SMCHD1, SOCS2, SP100, SP110, SP140, SP140L, SSTR2, STAP1, STAT1, STAT2, STX17, SYN1, TAP1, TAP2, TCIM, TDRD7, TFEC, TLR3, TMEM123, TMEM140, TMEM150B, TMEM171, TMEM268, TMEM52B, TMPRSS13, TNFRSF9, TNFSF10, TNFSF13B, TOR1B, TRAFD1, TRIM14, TRIM21, TRIM22, TRIM25, TRIM5, TRIM56, TRIM69, UBA7, UBE2L6, UNC93B1, USP18, VSNL1, WARS1, XAF1, XRN1, ZC3HAV1, ZNF107, ZNFX1, ZP3

Column: JEM_20180649_TableS1.xlsx-IBD_GWAS_prioritised-Unnamed_1; JEM_20180649_TableS1.xlsx-IBD_GWAS_prioritised-Unnamed_2
Caption: in WT Mφs, and these remained unchanged in IL-10RB−/− Mφs (Fig. 4 B and **Table S3**)  Click here for additional data file
Genes (357): ACSL6, ADA, ADAM30, ADCY3, ADCY7, AHR, AKAP1, ALDH2, APOBEC3G, ARHGAP30, ARHGAP45, ARPC2, ATF4, ATG16L1, ATG4B, ATXN2, BABAM2, BORCS5, BSN, BTBD8, C1orf53, CALM3, CARD11, CARD9, CCDC116, CCDC88B, CCL11, CCL13, CCL2, CCL20, CCR1, CCR2, CCR3, CCR5, CCR6, CD226, CD244, CD27, CD28, CD40, CD48, CD5, CD6, CEBPB, CEBPG, CEP250, CHADL, CISD1, CNTF, CNTNAP2, CPEB4, CREB5, CREM, CRTC3, CSF2, CTDSP1, CTLA4, CTSW, CTSZ, CXCL1, CXCL2, CXCL3, CXCL5, CXCL6, CXCL8, CXCR1, CXCR2, CXCR5, DAP, DBP, DCLRE1B, DEMA1, DLD, DNMT3B, DOK3, DUSP1, DUSP22, EIF3C, ENTR1, EPHX2, EPO, ERAP1, ERAP2, F11R, FADS1, FADS2, FASLG, FAXDC2, FCGR2A, FCGR2B, FCGR3A, FCGR3B, FCMR, FCRLA, FLRT1, FOS, FOSL1, FOSL2, FUT2, FYB1, FYN, GALC, GART, GNA12, GPR18, GPR183, GPR35, GPR65, GPX1, GPX4, GSDMA, GSDMB, HCK, HGFAC, HLA-C, HLA-DQA1, HLA-DQB1, HLA-DRA, HLA-DRB1, HNF4A, HSPA6, ICAM1, ICOS, ICOSLG, IFIH1, IFNAR1, IFNAR2, IFNG, IFNGR2, IKZF1, IKZF3, IL10, IL10RB, IL12B, IL12RB2, IL13, IL15RA, IL18R1, IL18RAP, IL19, IL1R1, IL1R2, IL2, IL20, IL21, IL22, IL23R, IL24, IL26, IL27, IL2RA, IL3, IL31RA, IL33R, IL36R, IL4, IL5, IL6ST, INPP5D, INPP5E, IP6K1, IP6K2, IPMK, IRF1, IRF4, IRF5, IRF8, IRGM, ITGAL, ITIH4, ITLN1, ITPKA, IZUMO1, JAK2, JAZF1, JRKL, KIF21B, KIR2DL1, L3MBTL2, LACC1, LGALS9, LIF, LIFR, LILRB4, LIME1, LITAF, LNPEP, LPXN, LRRK2, LSP1, LTBR, LTF, LY75, MAML2, MANBA, MAP3K8, MAPK1, MAPKAPK2, MARCHF7, MICB, MLH3, MMEL1, MMP9, MST1, MST1R, MSTO1, MTMR3, MUC19, MYRF, NDFIP1, NDUFAF1, NFATC1, NFIL3, NFKB1, NFKB2, NFKBIL1, NFKBIZ, NKX2-3, NLRP2, NLRP7, NOD2, NOS2, NUPR1, NUSAP1, NXPE1, NXPE4, ORMDL3, OSM, OSMR, PDCD1, PDLIM4, PF4, PF4V1, PFKFB4, PHACTR2, PIGR, PLA2G4A, PLA2R1, PLCH2, PLCL1, PLTP, PMM1, PMPCA, PNKD, PPAN-P2RY11, PRKAB1, PRKCB, PRKCD, PROCR, PRXL2A, PSORS1C1, PTGDR2, PTGER4, PTGS2, PTK2B, PTPN22, PTPRC, RABEP2, RASGRP1, RASSF5, REL, RELA, REV3L, RFTN2, RIMBP3, RIPK2, RIT1, RMI2, RNASET2, RORC, RPS6KA2, RPS6KA4, RPS6KB1, S1PR1, SANBR, SELE, SELL, SELP, SH2B3, SLAMF1, SLAMF7, SLC10A4, SLC11A1, SLC22A4, SLC22A5, SLC2A4RG, SLC30A7, SLC68A1, SLC9A3, SMAD3, SMAD7, SMURF1, SNU13, SNX32, SOCS1, SP140, SPHK2, SPRED1, SPRED2, SPRY4, STAT1, STAT3, STAT4, STAT5A, STAT5B, SULT1A1, SULT1A2, TAB1, TAB2, TAGAP, TEC, TEF, TMBIM1, TMEM50B, TNC, TNFAIP3, TNFRSF14, TNFRSF18, TNFRSF1A, TNFRSF4, TNFRSF6B, TNFRSF9, TNFSF11, TNFSF15, TNFSF18, TNFSF8, TNIP1, TNNI2, TNPO3, TRAF3IP2, TRIB1, TRIM35, TRIM8, TRPT1, TSPAN14, TSPAN33, TST, TTYH3, TUBD1, TXK, TYK2, UBE2L3, UBQLN4, UCN, UCN2, UQCC1, USF1, USP1, USP4, VDR, YDJC, ZFP36L1, ZFP90, ZGPAT, ZNF831, ZPBP, ZPBP2

Column: JEM_20180649_TableS1.xlsx-IBD_IL-10_overlap-Table_S7_Common_genes_between_IBD_GWAS_candidates_and_IL-10_regulated_Mφ_genes
Caption: in WT Mφs, and these remained unchanged in IL-10RB−/− Mφs (Fig. 4 B and **Table S3**)  Click here for additional data file
Genes (21): ALDH2, APOBEC3G, CD40, CSF2, CXCL6, HLA-C, IFIH1, IL12B, IL15RA, IL27, IRF1, JAK2, LGALS9, LPXN, NUPR1, PFKFB4, PLA2G4A, RIPK2, SP140, STAT1, TNFRSF9
